Paper: PMC10776601 (part 25 of 47)
Source: Rummagene, which extracts columns of genes from supplementary tables. Genes are given as human symbols even where the study used another organism, and not in the table's order.

Column: 41598_2024_51427_MOESM2_ESM.xlsx-8_ShScr_TMZ_Jensen_Enrichr-Unnamed_655
Caption: DMSO and shMfn1 TMZ cells, respectively, detected in three replicates per condition (Supplementary Dataset **S1**)  Supplementary Dataset S1
Genes (10): DNAJA2, FBLN1, KRT8, NDRG1, PPP2R1B, RBBP4, RPS17, SEPHS1, VDAC2, VIM

Column: 41598_2024_51427_MOESM2_ESM.xlsx-8_ShScr_TMZ_Jensen_Enrichr-Unnamed_656
Caption: DMSO and shMfn1 TMZ cells, respectively, detected in three replicates per condition (Supplementary Dataset **S1**)  Supplementary Dataset S1
Genes (10): B2M, NDRG1, PFKM, PLD3, RBBP7, RPS16, RPS19, SUCLG2, SUGT1, VDAC2

Column: 41598_2024_51427_MOESM2_ESM.xlsx-8_ShScr_TMZ_Jensen_Enrichr-Unnamed_657
Caption: DMSO and shMfn1 TMZ cells, respectively, detected in three replicates per condition (Supplementary Dataset **S1**)  Supplementary Dataset S1
Genes (10): ACACA, PLD3, PNP, PPP2R1A, RPS10, SSBP1, SUCLG2, TPT1, VDAC1, WASF2

Column: 41598_2024_51427_MOESM2_ESM.xlsx-8_ShScr_TMZ_Jensen_Enrichr-Unnamed_658
Caption: DMSO and shMfn1 TMZ cells, respectively, detected in three replicates per condition (Supplementary Dataset **S1**)  Supplementary Dataset S1
Genes (10): ACACA, FTH1, PFKP, PPP2R1B, RTN4, SCLY, SKP1, SUCLG1, TXNRD1, VDAC1

Column: 41598_2024_51427_MOESM2_ESM.xlsx-8_ShScr_TMZ_Jensen_Enrichr-Unnamed_659
Caption: DMSO and shMfn1 TMZ cells, respectively, detected in three replicates per condition (Supplementary Dataset **S1**)  Supplementary Dataset S1
Genes (9): ADRM1, BROX, DAG1, FBLN5, IFITM3, RPS19, RTN4, SUCLG1, TTLL12

Column: 41598_2024_51427_MOESM2_ESM.xlsx-8_ShScr_TMZ_Jensen_Enrichr-Unnamed_660
Caption: DMSO and shMfn1 TMZ cells, respectively, detected in three replicates per condition (Supplementary Dataset **S1**)  Supplementary Dataset S1
Genes (9): APP, DPP3, FBLN5, KRT8, PPP2R1A, PTGDS, PTPN11, TLN2, TTLL12

Column: 41598_2024_51427_MOESM2_ESM.xlsx-8_ShScr_TMZ_Jensen_Enrichr-Unnamed_661
Caption: DMSO and shMfn1 TMZ cells, respectively, detected in three replicates per condition (Supplementary Dataset **S1**)  Supplementary Dataset S1
Genes (9): ASS1, CNN2, DPP3, FTH1, RPS11, SPARC, TLN1, TLN2, VDAC2

Column: 41598_2024_51427_MOESM2_ESM.xlsx-8_ShScr_TMZ_Jensen_Enrichr-Unnamed_662
Caption: DMSO and shMfn1 TMZ cells, respectively, detected in three replicates per condition (Supplementary Dataset **S1**)  Supplementary Dataset S1
Genes (9): B2M, CNN2, DAG1, DNAJA1, EZR, PITPNA, SDCBP, SUCLG2, TLN1

Column: 41598_2024_51427_MOESM2_ESM.xlsx-8_ShScr_TMZ_Jensen_Enrichr-Unnamed_663
Caption: DMSO and shMfn1 TMZ cells, respectively, detected in three replicates per condition (Supplementary Dataset **S1**)  Supplementary Dataset S1
Genes (9): DPP7, EZR, PFKL, PFN1, PTGDS, RPS10, RPS14, SDCBP, VDAC1

Column: 41598_2024_51427_MOESM2_ESM.xlsx-8_ShScr_TMZ_Jensen_Enrichr-Unnamed_664
Caption: DMSO and shMfn1 TMZ cells, respectively, detected in three replicates per condition (Supplementary Dataset **S1**)  Supplementary Dataset S1
Genes (9): ALDH7A1, DPP7, MAN2A1, MARCKS, PFN1, RPS11, RPS13, RPS17, SUCLG1

Column: 41598_2024_51427_MOESM2_ESM.xlsx-8_ShScr_TMZ_Jensen_Enrichr-Unnamed_665
Caption: DMSO and shMfn1 TMZ cells, respectively, detected in three replicates per condition (Supplementary Dataset **S1**)  Supplementary Dataset S1
Genes (9): ALDH7A1, COBLL1, MAN2A1, RAB14, RPS16, SIL1, SKP1, TTLL12, TWF1

Column: 41598_2024_51427_MOESM2_ESM.xlsx-8_ShScr_TMZ_Jensen_Enrichr-Unnamed_666
Caption: DMSO and shMfn1 TMZ cells, respectively, detected in three replicates per condition (Supplementary Dataset **S1**)  Supplementary Dataset S1
Genes (9): B2M, BROX, COBLL1, ISOC1, PNP, TLN2, TWF1, TXN, VAPA

Column: 41598_2024_51427_MOESM2_ESM.xlsx-8_ShScr_TMZ_Jensen_Enrichr-Unnamed_667
Caption: DMSO and shMfn1 TMZ cells, respectively, detected in three replicates per condition (Supplementary Dataset **S1**)  Supplementary Dataset S1
Genes (9): ISOC1, KRT8, NLN, PACSIN2, PPP2R1B, PSAT1, RPS10, TLN1, TXN

Column: 41598_2024_51427_MOESM2_ESM.xlsx-8_ShScr_TMZ_Jensen_Enrichr-Unnamed_668
Caption: DMSO and shMfn1 TMZ cells, respectively, detected in three replicates per condition (Supplementary Dataset **S1**)  Supplementary Dataset S1
Genes (9): AP1B1, ASL, EZR, IMPDH2, MYH14, NLN, PACSIN2, RPS13, RPS19

Column: 41598_2024_51427_MOESM2_ESM.xlsx-8_ShScr_TMZ_Jensen_Enrichr-Unnamed_669
Caption: DMSO and shMfn1 TMZ cells, respectively, detected in three replicates per condition (Supplementary Dataset **S1**)  Supplementary Dataset S1
Genes (9): ASL, ATP6V1H, BOLA2, GLOD4, MAP4, MYH14, PFN1, PPP2R1A, SKP1

Column: 41598_2024_51427_MOESM2_ESM.xlsx-8_ShScr_TMZ_Jensen_Enrichr-Unnamed_670
Caption: DMSO and shMfn1 TMZ cells, respectively, detected in three replicates per condition (Supplementary Dataset **S1**)  Supplementary Dataset S1
Genes (9): ALDH7A1, ATP6V1H, BROX, DNAJA2, FTH1, MAP4, MYH11, SPTBN1, VDAC2

Column: 41598_2024_51427_MOESM2_ESM.xlsx-8_ShScr_TMZ_Jensen_Enrichr-Unnamed_671
Caption: DMSO and shMfn1 TMZ cells, respectively, detected in three replicates per condition (Supplementary Dataset **S1**)  Supplementary Dataset S1
Genes (9): ATP6V1D, DAG1, KRT8, MYH11, PFKM, SPTBN1, SPTBN2, TWF2, VDAC1

Column: 41598_2024_51427_MOESM2_ESM.xlsx-8_ShScr_TMZ_Jensen_Enrichr-Unnamed_672
Caption: DMSO and shMfn1 TMZ cells, respectively, detected in three replicates per condition (Supplementary Dataset **S1**)  Supplementary Dataset S1
Genes (9): ATP6V1D, CD109, MYH10, PTGDS, SPTBN2, SUCLG1, TPT1, TWF1, VASP

Column: 41598_2024_51427_MOESM2_ESM.xlsx-8_ShScr_TMZ_Jensen_Enrichr-Unnamed_673
Caption: DMSO and shMfn1 TMZ cells, respectively, detected in three replicates per condition (Supplementary Dataset **S1**)  Supplementary Dataset S1
Genes (9): BOLA2, FIS1, HSPA9, MYH10, PFKP, RPS11, TLN1, TXN, VASP

Column: 41598_2024_51427_MOESM2_ESM.xlsx-8_ShScr_TMZ_Jensen_Enrichr-Unnamed_674
Caption: DMSO and shMfn1 TMZ cells, respectively, detected in three replicates per condition (Supplementary Dataset **S1**)  Supplementary Dataset S1
Genes (9): APP, EZR, FIS1, HSPA8, HSPA9, LIF, NLN, SIL1, VDAC2

Column: 41598_2024_51427_MOESM2_ESM.xlsx-8_ShScr_TMZ_Jensen_Enrichr-Unnamed_675
Caption: DMSO and shMfn1 TMZ cells, respectively, detected in three replicates per condition (Supplementary Dataset **S1**)  Supplementary Dataset S1
Genes (9): ASL, ATP6V0D1, B2M, CMAS, HSPA4, HSPA8, LIF, MANF, VDAC1

Column: 41598_2024_51427_MOESM2_ESM.xlsx-8_ShScr_TMZ_Jensen_Enrichr-Unnamed_676
Caption: DMSO and shMfn1 TMZ cells, respectively, detected in three replicates per condition (Supplementary Dataset **S1**)  Supplementary Dataset S1
Genes (9): DERA, HSPA4, IDH1, MANF, MAP4, PFN1, RPS10, SPARC, SUCLG1

Column: 41598_2024_51427_MOESM2_ESM.xlsx-8_ShScr_TMZ_Jensen_Enrichr-Unnamed_677
Caption: DMSO and shMfn1 TMZ cells, respectively, detected in three replicates per condition (Supplementary Dataset **S1**)  Supplementary Dataset S1
Genes (9): ALDH7A1, DERA, IDH1, IDH2, RPS13, RPS14, RPS26, SPTBN1, TLN1

Column: 41598_2024_51427_MOESM2_ESM.xlsx-8_ShScr_TMZ_Jensen_Enrichr-Unnamed_678
Caption: DMSO and shMfn1 TMZ cells, respectively, detected in three replicates per condition (Supplementary Dataset **S1**)  Supplementary Dataset S1
Genes (9): CUTA, EZR, IDH2, MSN, RPL18A, RPS25, RPS26, SKP1, SPTBN2

Column: 41598_2024_51427_MOESM2_ESM.xlsx-8_ShScr_TMZ_Jensen_Enrichr-Unnamed_679
Caption: DMSO and shMfn1 TMZ cells, respectively, detected in three replicates per condition (Supplementary Dataset **S1**)  Supplementary Dataset S1
Genes (9): ATP6V0D1, BROX, DSTN, IGSF8, MSN, PPP2R1B, RPS25, RPS28, VASP

Column: 41598_2024_51427_MOESM2_ESM.xlsx-8_ShScr_TMZ_Jensen_Enrichr-Unnamed_680
Caption: DMSO and shMfn1 TMZ cells, respectively, detected in three replicates per condition (Supplementary Dataset **S1**)  Supplementary Dataset S1
Genes (9): DSTN, FIS1, GGH, KRT8, PFN1, PPP2R1A, RAET1E, RPS28, SPTBN4

Column: 41598_2024_51427_MOESM2_ESM.xlsx-8_ShScr_TMZ_Jensen_Enrichr-Unnamed_681
Caption: DMSO and shMfn1 TMZ cells, respectively, detected in three replicates per condition (Supplementary Dataset **S1**)  Supplementary Dataset S1
Genes (9): ALDH7A1, CD109, FTH1, FUBP1, GGH, HSPA2, LIF, RAET1E, STXBP2

Column: 41598_2024_51427_MOESM2_ESM.xlsx-8_ShScr_TMZ_Jensen_Enrichr-Unnamed_682
Caption: DMSO and shMfn1 TMZ cells, respectively, detected in three replicates per condition (Supplementary Dataset **S1**)  Supplementary Dataset S1
Genes (9): BOLA2, CUTA, FUBP1, HSPA2, MAGOH, MANF, SPATS2L, TBCA, TWF2

Column: 41598_2024_51427_MOESM2_ESM.xlsx-8_ShScr_TMZ_Jensen_Enrichr-Unnamed_683
Caption: DMSO and shMfn1 TMZ cells, respectively, detected in three replicates per condition (Supplementary Dataset **S1**)  Supplementary Dataset S1
Genes (9): DAG1, DERA, EIF2S1, IGSF8, RPS20, SPATS2L, TBCA, TXN, VDAC2

Column: 41598_2024_51427_MOESM2_ESM.xlsx-8_ShScr_TMZ_Jensen_Enrichr-Unnamed_684
Caption: DMSO and shMfn1 TMZ cells, respectively, detected in three replicates per condition (Supplementary Dataset **S1**)  Supplementary Dataset S1
Genes (9): EIF2S1, IGF2R, LONP1, MYL12A, RPS20, RPS24, RPS26, SPTBN4, VDAC1

Column: 41598_2024_51427_MOESM2_ESM.xlsx-8_ShScr_TMZ_Jensen_Enrichr-Unnamed_685
Caption: DMSO and shMfn1 TMZ cells, respectively, detected in three replicates per condition (Supplementary Dataset **S1**)  Supplementary Dataset S1
Genes (9): ARFIP1, ASL, IGF2R, ITM2B, QDPR, RPS24, RPS25, STXBP2, SUCLG1

Column: 41598_2024_51427_MOESM2_ESM.xlsx-8_ShScr_TMZ_Jensen_Enrichr-Unnamed_686
Caption: DMSO and shMfn1 TMZ cells, respectively, detected in three replicates per condition (Supplementary Dataset **S1**)  Supplementary Dataset S1
Genes (9): GRHPR, ITM2B, MAP4, QDPR, RPS23, RPS28, TLN1, TWF2, UBAP2L

Column: 41598_2024_51427_MOESM2_ESM.xlsx-8_ShScr_TMZ_Jensen_Enrichr-Unnamed_687
Caption: DMSO and shMfn1 TMZ cells, respectively, detected in three replicates per condition (Supplementary Dataset **S1**)  Supplementary Dataset S1
Genes (9): COL5A1, DAZAP1, DENR, EZR, GRHPR, RAET1E, RPS23, SPTBN1, TXN

Column: 41598_2024_51427_MOESM2_ESM.xlsx-8_ShScr_TMZ_Jensen_Enrichr-Unnamed_688
Caption: DMSO and shMfn1 TMZ cells, respectively, detected in three replicates per condition (Supplementary Dataset **S1**)  Supplementary Dataset S1
Genes (9): ATP6V0D1, CLIC4, COL5A1, DAZAP1, FUBP1, MAN2B2, MYL12A, RPS11, VASP

Column: 41598_2024_51427_MOESM2_ESM.xlsx-8_ShScr_TMZ_Jensen_Enrichr-Unnamed_689
Caption: DMSO and shMfn1 TMZ cells, respectively, detected in three replicates per condition (Supplementary Dataset **S1**)  Supplementary Dataset S1
Genes (9): ASL, CLIC4, GBE1, GNB2, MAN2B2, PFN1, SEPHS1, SPATS2L, VAT1

Column: 41598_2024_51427_MOESM2_ESM.xlsx-8_ShScr_TMZ_Jensen_Enrichr-Unnamed_690
Caption: DMSO and shMfn1 TMZ cells, respectively, detected in three replicates per condition (Supplementary Dataset **S1**)  Supplementary Dataset S1
Genes (9): ALDH7A1, B2M, GBE1, GNB1, GNB2, GNG12, MAP4, OLA1, RPS20

Column: 41598_2024_51427_MOESM2_ESM.xlsx-8_ShScr_TMZ_Jensen_Enrichr-Unnamed_691
Caption: DMSO and shMfn1 TMZ cells, respectively, detected in three replicates per condition (Supplementary Dataset **S1**)  Supplementary Dataset S1
Genes (9): CUTA, GNB1, OLA1, PRPF19, RPS10, RPS24, SPTBN1, TYR, UBE2N

Column: 41598_2024_51427_MOESM2_ESM.xlsx-8_ShScr_TMZ_Jensen_Enrichr-Unnamed_692
Caption: DMSO and shMfn1 TMZ cells, respectively, detected in three replicates per condition (Supplementary Dataset **S1**)  Supplementary Dataset S1
Genes (9): DERA, GNAS, GYS1, IGSF8, ITM2B, PRPF19, SKP1, SPTBN2, UBE2N

Column: 41598_2024_51427_MOESM2_ESM.xlsx-8_ShScr_TMZ_Jensen_Enrichr-Unnamed_693
Caption: DMSO and shMfn1 TMZ cells, respectively, detected in three replicates per condition (Supplementary Dataset **S1**)  Supplementary Dataset S1
Genes (9): BROX, GNAS, GYS1, HINT1, RPS23, RPS26, SPTBN4, UBA1, VASP

Column: 41598_2024_51427_MOESM2_ESM.xlsx-8_ShScr_TMZ_Jensen_Enrichr-Unnamed_694
Caption: DMSO and shMfn1 TMZ cells, respectively, detected in three replicates per condition (Supplementary Dataset **S1**)  Supplementary Dataset S1
Genes (9): CCT6A, DAZAP1, HINT1, KRT8, MAN2B1, STXBP2, UBA1, UCHL1, VAT1

Column: 41598_2024_51427_MOESM2_ESM.xlsx-8_ShScr_TMZ_Jensen_Enrichr-Unnamed_695
Caption: DMSO and shMfn1 TMZ cells, respectively, detected in three replicates per condition (Supplementary Dataset **S1**)  Supplementary Dataset S1
Genes (9): BLMH, CLIC4, LIF, MAN2B1, NIF3L1, RPS25, TWF2, UCHL1, XPO1

Column: 41598_2024_51427_MOESM2_ESM.xlsx-8_ShScr_TMZ_Jensen_Enrichr-Unnamed_696
Caption: DMSO and shMfn1 TMZ cells, respectively, detected in three replicates per condition (Supplementary Dataset **S1**)  Supplementary Dataset S1
Genes (9): BLMH, C1QBP, GBE1, GNG12, RPS28, TXN, UBE2K, VDAC2, XPO1

Column: 41598_2024_51427_MOESM2_ESM.xlsx-8_ShScr_TMZ_Jensen_Enrichr-Unnamed_697
Caption: DMSO and shMfn1 TMZ cells, respectively, detected in three replicates per condition (Supplementary Dataset **S1**)  Supplementary Dataset S1
Genes (9): C1QBP, H4C1, MANF, MYL12A, OLA1, PRMT5, SUCLG2, UBE2K, UBE2M

Column: 41598_2024_51427_MOESM2_ESM.xlsx-8_ShScr_TMZ_Jensen_Enrichr-Unnamed_698
Caption: DMSO and shMfn1 TMZ cells, respectively, detected in three replicates per condition (Supplementary Dataset **S1**)  Supplementary Dataset S1
Genes (9): AKR1B10, ASL, CDV3, DERA, GALK1, PRMT5, PRPF19, UBE2M, VDAC1

Column: 41598_2024_51427_MOESM2_ESM.xlsx-8_ShScr_TMZ_Jensen_Enrichr-Unnamed_699
Caption: DMSO and shMfn1 TMZ cells, respectively, detected in three replicates per condition (Supplementary Dataset **S1**)  Supplementary Dataset S1
Genes (9): AMPD2, CDV3, GALK1, GYS1, MAP4, RPS20, RPS26, SUCLG1, YWHAE

Column: 41598_2024_51427_MOESM2_ESM.xlsx-8_ShScr_TMZ_Jensen_Enrichr-Unnamed_700
Caption: DMSO and shMfn1 TMZ cells, respectively, detected in three replicates per condition (Supplementary Dataset **S1**)  Supplementary Dataset S1
Genes (9): AMPD2, CCT6A, CORO7, HINT1, LGALS3BP, SPTBN1, TTLL12, UCHL3, YWHAE

Column: 41598_2024_51427_MOESM2_ESM.xlsx-8_ShScr_TMZ_Jensen_Enrichr-Unnamed_701
Caption: DMSO and shMfn1 TMZ cells, respectively, detected in three replicates per condition (Supplementary Dataset **S1**)  Supplementary Dataset S1
Genes (9): ANP32B, LGALS3BP, RENBP, RPS25, SPTBN2, TLN2, UCHL1, UCHL3, YWHAB

Column: 41598_2024_51427_MOESM2_ESM.xlsx-8_ShScr_TMZ_Jensen_Enrichr-Unnamed_702
Caption: DMSO and shMfn1 TMZ cells, respectively, detected in three replicates per condition (Supplementary Dataset **S1**)  Supplementary Dataset S1
Genes (9): DBI, ITM2B, RENBP, RHOA, RPS28, TLN1, VASP, XPO1, YWHAB

Column: 41598_2024_51427_MOESM2_ESM.xlsx-8_ShScr_TMZ_Jensen_Enrichr-Unnamed_703
Caption: DMSO and shMfn1 TMZ cells, respectively, detected in three replicates per condition (Supplementary Dataset **S1**)  Supplementary Dataset S1
Genes (9): C1QBP, DBI, EZR, H4C1, ITM2C, LAMC1, RHOA, UGDH, VAT1

Column: 41598_2024_51427_MOESM2_ESM.xlsx-8_ShScr_TMZ_Jensen_Enrichr-Unnamed_704
Caption: DMSO and shMfn1 TMZ cells, respectively, detected in three replicates per condition (Supplementary Dataset **S1**)  Supplementary Dataset S1
Genes (9): AKR1B10, CLIC4, LAMC1, LIF, PFN1, PRMT5, STRAP, UGDH, YBX1

Column: 41598_2024_51427_MOESM2_ESM.xlsx-8_ShScr_TMZ_Jensen_Enrichr-Unnamed_705
Caption: DMSO and shMfn1 TMZ cells, respectively, detected in three replicates per condition (Supplementary Dataset **S1**)  Supplementary Dataset S1
Genes (9): ALDH7A1, ALDOC, CDV3, GBE1, GNG12, RPS20, SGSH, STRAP, YBX1

Column: 41598_2024_51427_MOESM2_ESM.xlsx-8_ShScr_TMZ_Jensen_Enrichr-Unnamed_706
Caption: DMSO and shMfn1 TMZ cells, respectively, detected in three replicates per condition (Supplementary Dataset **S1**)  Supplementary Dataset S1
Genes (9): ALDOB, ALDOC, AMPD2, ANP32B, GDI2, MANF, RPS4X, SGSH, TWF2

Column: 41598_2024_51427_MOESM2_ESM.xlsx-8_ShScr_TMZ_Jensen_Enrichr-Unnamed_707
Caption: DMSO and shMfn1 TMZ cells, respectively, detected in three replicates per condition (Supplementary Dataset **S1**)  Supplementary Dataset S1
Genes (9): ALDOA, ALDOB, DERA, ITM2B, LASP1, OLA1, RPS4X, TWF1, UCHL3

Column: 41598_2024_51427_MOESM2_ESM.xlsx-8_ShScr_TMZ_Jensen_Enrichr-Unnamed_708
Caption: DMSO and shMfn1 TMZ cells, respectively, detected in three replicates per condition (Supplementary Dataset **S1**)  Supplementary Dataset S1
Genes (9): ALDOA, HINT1, ITM2C, LASP1, MAPRE1, RENBP, RPS26, TXN, YWHAQ

Column: 41598_2024_51427_MOESM2_ESM.xlsx-8_ShScr_TMZ_Jensen_Enrichr-Unnamed_709
Caption: DMSO and shMfn1 TMZ cells, respectively, detected in three replicates per condition (Supplementary Dataset **S1**)  Supplementary Dataset S1
Genes (9): ALDH2, CCT6A, CLIC4, CSTB, MAPRE1, NLN, RHOA, UCHL1, YWHAQ

Column: 41598_2024_51427_MOESM2_ESM.xlsx-8_ShScr_TMZ_Jensen_Enrichr-Unnamed_710
Caption: DMSO and shMfn1 TMZ cells, respectively, detected in three replicates per condition (Supplementary Dataset **S1**)  Supplementary Dataset S1
Genes (9): ALDH2, ASL, CA6, CLIC1, CST6, CSTB, GBE1, RPS25, UGDH

Column: 41598_2024_51427_MOESM2_ESM.xlsx-8_ShScr_TMZ_Jensen_Enrichr-Unnamed_711
Caption: DMSO and shMfn1 TMZ cells, respectively, detected in three replicates per condition (Supplementary Dataset **S1**)  Supplementary Dataset S1
Genes (9): CA6, CBR1, CST6, GDI2, GUSB, MAP4, PURB, RPS28, STRAP

Column: 41598_2024_51427_MOESM2_ESM.xlsx-8_ShScr_TMZ_Jensen_Enrichr-Unnamed_712
Caption: DMSO and shMfn1 TMZ cells, respectively, detected in three replicates per condition (Supplementary Dataset **S1**)  Supplementary Dataset S1
Genes (9): ALDOC, CST3, GUSB, H4C1, OLA1, PURB, RHOG, SPTBN1, YWHAG

Column: 41598_2024_51427_MOESM2_ESM.xlsx-8_ShScr_TMZ_Jensen_Enrichr-Unnamed_713
Caption: DMSO and shMfn1 TMZ cells, respectively, detected in three replicates per condition (Supplementary Dataset **S1**)  Supplementary Dataset S1
Genes (9): AKR1B10, ALDOB, CST3, HINT1, NT5C, RHOC, SPTBN2, YWHAG, YWHAH

Column: 41598_2024_51427_MOESM2_ESM.xlsx-8_ShScr_TMZ_Jensen_Enrichr-Unnamed_714
Caption: DMSO and shMfn1 TMZ cells, respectively, detected in three replicates per condition (Supplementary Dataset **S1**)  Supplementary Dataset S1
Genes (9): ALDOA, GLRX3, LIMA1, NT5C, RAET1E, UCHL1, UCHL3, VASP, YWHAH

Column: 41598_2024_51427_MOESM2_ESM.xlsx-8_ShScr_TMZ_Jensen_Enrichr-Unnamed_715
Caption: DMSO and shMfn1 TMZ cells, respectively, detected in three replicates per condition (Supplementary Dataset **S1**)  Supplementary Dataset S1
Genes (9): ATP6AP1, C1QBP, FIS1, GLRX3, LIMA1, LMNA, MAPRE1, RENBP, RPS20

Column: 41598_2024_51427_MOESM2_ESM.xlsx-8_ShScr_TMZ_Jensen_Enrichr-Unnamed_716
Caption: DMSO and shMfn1 TMZ cells, respectively, detected in three replicates per condition (Supplementary Dataset **S1**)  Supplementary Dataset S1
Genes (9): ANP32B, ATP6AP1, CLIC1, CSTB, DCPS, DCXR, LIF, LMNA, RHOA

Column: 41598_2024_51427_MOESM2_ESM.xlsx-8_ShScr_TMZ_Jensen_Enrichr-Unnamed_717
Caption: DMSO and shMfn1 TMZ cells, respectively, detected in three replicates per condition (Supplementary Dataset **S1**)  Supplementary Dataset S1
Genes (9): CAD, CBR1, CBR3, CST6, DCPS, DCXR, ITM2B, NME1, STAM

Column: 41598_2024_51427_MOESM2_ESM.xlsx-8_ShScr_TMZ_Jensen_Enrichr-Unnamed_718
Caption: DMSO and shMfn1 TMZ cells, respectively, detected in three replicates per condition (Supplementary Dataset **S1**)  Supplementary Dataset S1
Genes (9): ATP6AP2, CAD, CBR3, ITM2C, MANF, NQO2, PURB, RHOG, UGDH

Column: 41598_2024_51427_MOESM2_ESM.xlsx-8_ShScr_TMZ_Jensen_Enrichr-Unnamed_719
Caption: DMSO and shMfn1 TMZ cells, respectively, detected in three replicates per condition (Supplementary Dataset **S1**)  Supplementary Dataset S1
Genes (9): ALDOC, ATP6AP2, CLIC4, CST3, DERA, NQO2, PLAUR, PTGES3, RHOC

Column: 41598_2024_51427_MOESM2_ESM.xlsx-8_ShScr_TMZ_Jensen_Enrichr-Unnamed_720
Caption: DMSO and shMfn1 TMZ cells, respectively, detected in three replicates per condition (Supplementary Dataset **S1**)  Supplementary Dataset S1
Genes (9): ALDOB, GBE1, NT5C, PLAUR, PTGES3, RPS26, RPS3A, SORBS1, UCHL3

Column: 41598_2024_51427_MOESM2_ESM.xlsx-8_ShScr_TMZ_Jensen_Enrichr-Unnamed_721
Caption: DMSO and shMfn1 TMZ cells, respectively, detected in three replicates per condition (Supplementary Dataset **S1**)  Supplementary Dataset S1
Genes (9): ALDOA, AXL, GDI2, LIMA1, OXSR1, RENBP, RPS25, RPS3A, SORBS1

Column: 41598_2024_51427_MOESM2_ESM.xlsx-8_ShScr_TMZ_Jensen_Enrichr-Unnamed_722
Caption: DMSO and shMfn1 TMZ cells, respectively, detected in three replicates per condition (Supplementary Dataset **S1**)  Supplementary Dataset S1
Genes (9): AXL, LMNA, OLA1, OXSR1, RAB7A, RHOA, RPS28, TJP2, YWHAZ

Column: 41598_2024_51427_MOESM2_ESM.xlsx-8_ShScr_TMZ_Jensen_Enrichr-Unnamed_723
Caption: DMSO and shMfn1 TMZ cells, respectively, detected in three replicates per condition (Supplementary Dataset **S1**)  Supplementary Dataset S1
Genes (9): CSTB, DCPS, DNM1, HDLBP, HINT1, NME1, RAET1E, TJP2, YWHAZ

Column: 41598_2024_51427_MOESM2_ESM.xlsx-8_ShScr_TMZ_Jensen_Enrichr-Unnamed_724
Caption: DMSO and shMfn1 TMZ cells, respectively, detected in three replicates per condition (Supplementary Dataset **S1**)  Supplementary Dataset S1
Genes (9): CBR3, CST6, DNM1, DNM2, FUBP1, HDLBP, PVR, UCHL1, UGDH

Column: 41598_2024_51427_MOESM2_ESM.xlsx-8_ShScr_TMZ_Jensen_Enrichr-Unnamed_725
Caption: DMSO and shMfn1 TMZ cells, respectively, detected in three replicates per condition (Supplementary Dataset **S1**)  Supplementary Dataset S1
Genes (9): ALDOC, C1QBP, CST3, DNM2, EEF1G, EFTUD2, NQO2, PVR, SPATS2L

Column: 41598_2024_51427_MOESM2_ESM.xlsx-8_ShScr_TMZ_Jensen_Enrichr-Unnamed_726
Caption: DMSO and shMfn1 TMZ cells, respectively, detected in three replicates per condition (Supplementary Dataset **S1**)  Supplementary Dataset S1
Genes (9): ALDOB, ARHGDIA, ATP6V1B2, CLIC1, EEF1G, EFTUD2, PPP2CA, PTGES3, RPS20

Column: 41598_2024_51427_MOESM2_ESM.xlsx-8_ShScr_TMZ_Jensen_Enrichr-Unnamed_727
Caption: DMSO and shMfn1 TMZ cells, respectively, detected in three replicates per condition (Supplementary Dataset **S1**)  Supplementary Dataset S1
Genes (9): ALDOA, ARHGDIA, ATP6V1B2, C1RL, CBR1, MYH9, NT5C, RPS24, SORBS1

Column: 41598_2024_51427_MOESM2_ESM.xlsx-8_ShScr_TMZ_Jensen_Enrichr-Unnamed_728
Caption: DMSO and shMfn1 TMZ cells, respectively, detected in three replicates per condition (Supplementary Dataset **S1**)  Supplementary Dataset S1
Genes (9): ARHGDIB, AXL, C1RL, CDH13, ITM2B, MATN2, MYH9, PPP2CB, RHOG

Column: 41598_2024_51427_MOESM2_ESM.xlsx-8_ShScr_TMZ_Jensen_Enrichr-Unnamed_729
Caption: DMSO and shMfn1 TMZ cells, respectively, detected in three replicates per condition (Supplementary Dataset **S1**)  Supplementary Dataset S1
Genes (9): ARHGDIB, CDH13, CTNNA1, CTNNB1, HADH, PFDN2, RAB7A, RHOC, RPS23

Column: 41598_2024_51427_MOESM2_ESM.xlsx-8_ShScr_TMZ_Jensen_Enrichr-Unnamed_730
Caption: DMSO and shMfn1 TMZ cells, respectively, detected in three replicates per condition (Supplementary Dataset **S1**)  Supplementary Dataset S1
Genes (9): CSTB, DAZAP1, DNASE2, HADH, NQO2, PDIA3, PFDN2, TJP2, UCHL3

Column: 41598_2024_51427_MOESM2_ESM.xlsx-8_ShScr_TMZ_Jensen_Enrichr-Unnamed_731
Caption: DMSO and shMfn1 TMZ cells, respectively, detected in three replicates per condition (Supplementary Dataset **S1**)  Supplementary Dataset S1
Genes (9): CLIC4, DNASE2, HAGH, HDLBP, NSF, PAPLN, PDIA3, PTGES3, RENBP

Column: 41598_2024_51427_MOESM2_ESM.xlsx-8_ShScr_TMZ_Jensen_Enrichr-Unnamed_732
Caption: DMSO and shMfn1 TMZ cells, respectively, detected in three replicates per condition (Supplementary Dataset **S1**)  Supplementary Dataset S1
Genes (9): ANXA11, BLVRA, CST6, FAH, GBE1, HAGH, NSF, PVR, RHOA

Column: 41598_2024_51427_MOESM2_ESM.xlsx-8_ShScr_TMZ_Jensen_Enrichr-Unnamed_733
Caption: DMSO and shMfn1 TMZ cells, respectively, detected in three replicates per condition (Supplementary Dataset **S1**)  Supplementary Dataset S1
Genes (9): ANXA11, BLVRA, CST3, EFTUD2, NME1, OLA1, OTUB1, RAB11B, TRNT1

Column: 41598_2024_51427_MOESM2_ESM.xlsx-8_ShScr_TMZ_Jensen_Enrichr-Unnamed_734
Caption: DMSO and shMfn1 TMZ cells, respectively, detected in three replicates per condition (Supplementary Dataset **S1**)  Supplementary Dataset S1
Genes (9): AXL, BASP1, OTUB1, PDIA6, PLEC, PPP2CA, PRPF19, TRNT1, UGDH

Column: 41598_2024_51427_MOESM2_ESM.xlsx-8_ShScr_TMZ_Jensen_Enrichr-Unnamed_735
Caption: DMSO and shMfn1 TMZ cells, respectively, detected in three replicates per condition (Supplementary Dataset **S1**)  Supplementary Dataset S1
Genes (9): ALDOC, ARHGDIA, CAPZA1, GYS1, NT5C, PDIA4, PDIA6, PLEC, USP14

Column: 41598_2024_51427_MOESM2_ESM.xlsx-8_ShScr_TMZ_Jensen_Enrichr-Unnamed_736
Caption: DMSO and shMfn1 TMZ cells, respectively, detected in three replicates per condition (Supplementary Dataset **S1**)  Supplementary Dataset S1
Genes (9): ALDOB, C1RL, HINT1, PDIA4, PDXK, PPP2CB, QPCT, TUFM, USP14

Column: 41598_2024_51427_MOESM2_ESM.xlsx-8_ShScr_TMZ_Jensen_Enrichr-Unnamed_737
Caption: DMSO and shMfn1 TMZ cells, respectively, detected in three replicates per condition (Supplementary Dataset **S1**)  Supplementary Dataset S1
Genes (9): ALDOA, ARHGDIB, CAPZA2, DCTN2, HGS, LMNA, PDXK, TUFM, UCHL1

Column: 41598_2024_51427_MOESM2_ESM.xlsx-8_ShScr_TMZ_Jensen_Enrichr-Unnamed_738
Caption: DMSO and shMfn1 TMZ cells, respectively, detected in three replicates per condition (Supplementary Dataset **S1**)  Supplementary Dataset S1
Genes (9): CBR3, CTNNB1, DCTN2, EOGT, HADH, HGS, MATN2, MVP, XPO1

Column: 41598_2024_51427_MOESM2_ESM.xlsx-8_ShScr_TMZ_Jensen_Enrichr-Unnamed_739
Caption: DMSO and shMfn1 TMZ cells, respectively, detected in three replicates per condition (Supplementary Dataset **S1**)  Supplementary Dataset S1
Genes (9): C1QBP, COPG2, EOGT, LAMA4, MVP, MYADM, NQO2, PDIA3, RAB7A

Column: 41598_2024_51427_MOESM2_ESM.xlsx-8_ShScr_TMZ_Jensen_Enrichr-Unnamed_740
Caption: DMSO and shMfn1 TMZ cells, respectively, detected in three replicates per condition (Supplementary Dataset **S1**)  Supplementary Dataset S1
Genes (9): CMPK1, COPG1, CSTB, LAMA4, MYADM, NSF, PRMT5, PTGES3, RAP1GDS1

Column: 41598_2024_51427_MOESM2_ESM.xlsx-8_ShScr_TMZ_Jensen_Enrichr-Unnamed_741
Caption: DMSO and shMfn1 TMZ cells, respectively, detected in three replicates per condition (Supplementary Dataset **S1**)  Supplementary Dataset S1
Genes (9): ANXA11, CDV3, CMPK1, CMPK2, COMT, FAH, PAPLN, RAP1GDS1, SLC3A2

Column: 41598_2024_51427_MOESM2_ESM.xlsx-8_ShScr_TMZ_Jensen_Enrichr-Unnamed_742
Caption: DMSO and shMfn1 TMZ cells, respectively, detected in three replicates per condition (Supplementary Dataset **S1**)  Supplementary Dataset S1
Genes (10): ATP1A2, CMPK2, CST6, MANBA, MAT2B, PVR, RAB11B, SLC3A2, STAM2, TRNT1

Column: 41598_2024_51427_MOESM2_ESM.xlsx-8_ShScr_TMZ_Jensen_Enrichr-Unnamed_743
Caption: DMSO and shMfn1 TMZ cells, respectively, detected in three replicates per condition (Supplementary Dataset **S1**)  Supplementary Dataset S1
Genes (10): AMPD2, ATP1A1, ATP1A2, ATP6V1A, AXL, CNDP2, CST3, MAT2B, PDIA6, STAM2

Column: 41598_2024_51427_MOESM2_ESM.xlsx-8_ShScr_TMZ_Jensen_Enrichr-Unnamed_744
Caption: DMSO and shMfn1 TMZ cells, respectively, detected in three replicates per condition (Supplementary Dataset **S1**)  Supplementary Dataset S1
Genes (10): ATP1A1, ATP6V1A, BASP1, CAPZA1, IDI1, MAT2B, PDIA4, PPP2CA, THBS1, UCHL3

Column: 41598_2024_51427_MOESM2_ESM.xlsx-8_ShScr_TMZ_Jensen_Enrichr-Unnamed_745
Caption: DMSO and shMfn1 TMZ cells, respectively, detected in three replicates per condition (Supplementary Dataset **S1**)  Supplementary Dataset S1
Genes (10): ARHGDIA, ATP1A1, CLN5, COPB2, IDI1, NT5C, QPCT, RENBP, THBS1, TUFM

Column: 41598_2024_51427_MOESM2_ESM.xlsx-8_ShScr_TMZ_Jensen_Enrichr-Unnamed_746
Caption: DMSO and shMfn1 TMZ cells, respectively, detected in three replicates per condition (Supplementary Dataset **S1**)  Supplementary Dataset S1
Genes (10): C1RL, CAPZA2, CLN5, COPA, COPB2, HGS, HSPD1, PPP2CB, RHOA, THBS1

Column: 41598_2024_51427_MOESM2_ESM.xlsx-8_ShScr_TMZ_Jensen_Enrichr-Unnamed_747
Caption: DMSO and shMfn1 TMZ cells, respectively, detected in three replicates per condition (Supplementary Dataset **S1**)  Supplementary Dataset S1
Genes (10): ARHGDIB, CAND1, CLN5, COPA, COPB1, CTNNB1, EOGT, HSPD1, LMNA, UGDH

Column: 41598_2024_51427_MOESM2_ESM.xlsx-8_ShScr_TMZ_Jensen_Enrichr-Unnamed_748
Caption: DMSO and shMfn1 TMZ cells, respectively, detected in three replicates per condition (Supplementary Dataset **S1**)  Supplementary Dataset S1
Genes (10): CAND1, CBR3, COPB1, COTL1, FBLN1, HDLBP, HSPD1, MYADM, STRAP, UGP2
